Paper: PMC2246305
Gene lists read by software from the paper's tables and supplementary files (Rummagene). Names were converted to human gene symbols, whatever the organism studied; row order is not kept.

Column: gb-2007-8-10-r231-S11.xls-Liu_et_al_2006-Unnamed_5
Caption: list of genes previously implicated in alcohol sensitivity in Drosophila melanogaster. Additional data file **11**  Additional data file 11Drosophila probe sets of genes with human orthologues differentially expressed in alcoholics' brain regions  Click here for file
Genes (22): GOLPH3, RPS10, SESN3, ALDH6A1, ELOVL7, FERMT2, UBR2, STAM, SFPQ, SPTLC2, PSMA1, PLEKHH2, RHBDL2, LRP4, NCDN, TMEM165, FNTA, UBQLN1, GART, SLC12A2, PLPP6, PDZRN3

Column: gb-2007-8-10-r231-S11.xls-Flatcher-Bader_et_al_2005-Unnamed_5
Genes (7): MUS81, PCK1, B4GALT1, CDC14A, APOD, ERP44, MAN2A1
